Paper: PMC13470635
Source: Rummagene, which extracts columns of genes from supplementary tables. Genes are given as human symbols even where the study used another organism, and not in the table's order.

Column: v1.xml-Table_2_--Receptor
Genes (13): GPR18, GPRC5C, FCGR2A, GPRC5A, TAS1R3, SUCNR1, GABBR1, DRD3, ACKR4, ADRA2A, TMEM116, FCGR2B, ADORA1
